Paper: PMC12903391
Source: Rummagene, which extracts columns of genes from supplementary tables. Genes are given as human symbols even where the study used another organism, and not in the table's order.

Column: mmc2.xlsx-ST1-Unnamed_11; mmc2.xlsx-ST1-Unnamed_65
Genes (53): ABCA2, AJM1, ANAPC2, ARRDC1, C8G, CACNA1B, CCDC183, CIMIP2A, CLIC3, CYSRT1, DPH7, DPP7, EDF1, EHMT1, ENTPD2, ENTPD8, EXD3, FBXW5, FUT7, GRIN1, LCN12, LCN15, LCN8, LCNL1, LRRC26, MAMDC4, MAN1B1, NDOR1, NELFB, NOXA1, NPDC1, NRARP, NSMF, PAXX, PHPT1, PNPLA7, PTGDS, RABL6, RNF208, RNF224, SAPCD2, SLC34A3, SSNA1, STPG3, TMEM141, TMEM203, TMEM210, TOR4A, TPRN, TRAF2, TUBB4B, UAP1L1, ZMYND19

Column: mmc2.xlsx-ST1-Unnamed_25
Genes (18): ABCA2, AJM1, CACNA1B, CCDC183, CYSRT1, EHMT1, ENTPD2, GRIN1, NELFB, NOXA1, NSMF, PAXX, PNPLA7, RABL6, SAPCD2, STPG3, TOR4A, TUBB4B

Column: mmc2.xlsx-ST1-Unnamed_67
Genes (11): ABCA2, CACNA1B, EHMT1, GRIN1, LCN12, MAMDC4, MAN1B1, NSMF, SLC34A3, TPRN, TUBB4B
